Paper: PMC3604581
Gene lists read by software from the paper's tables and supplementary files (Rummagene). Names were converted to human gene symbols, whatever the organism studied; row order is not kept.

Column: 204_2012_Article_984.nxml--Gene
Caption: upregulated over time, indicative of progressive changes in gene expression patterns during differentiation (Fig. **1**)  Neurodevelopmental genes significantly upregulated during differentiation within neurospheresDLL1HES5ASCL1DCXFOXG1EMX2GLI3NEUROG2LHX2NR2F1MSX1OTX1OTX2ATOH1NCANSTX1ASYPMAPTTHTUBB3
Genes (20): ASCL1 ATOH1 DCX DLL1 EMX2 FOXG1 GLI3 HES5 LHX2 MAPT MSX1 NCAN NEUROG2 NR2F1 OTX1 OTX2 STX1A SYP TH TUBB3

Column: 204_2012_984_MOESM1_ESM.docx-0-Name
Caption: Supplementary material 1 (DOCX 1838 kb)
Genes (20): ABAT ARX ASCL1 DCX DLL1 EMX2 EPHA4 GAPDH KCNJ6 LEFTY1 LHX2 NEUROD1 NOTCH1 POU5F1 PROM1 SLC17A6 SLC17A7 SNAP25 TBP TUBB3

Column: 204_2012_984_MOESM1_ESM.docx-1-
Caption: Supplementary material 1 (DOCX 1838 kb)
Genes (11): CD24 DNMT3B DPPA3 JARID2 LEFTY1 LEFTY2 LIN28A NANOG POU5F1 TERT UTF1

Column: 204_2012_984_MOESM1_ESM.docx-2-Gene
Caption: Supplementary material 1 (DOCX 1838 kb)
Genes (17): ATOH1 DCX DLL1 EMX2 FOXG1 GLI3 MAPT MSX1 NCAN NEUROG2 NR2F1 OTX1 OTX2 STX1A SYP TH TUBB3

Column: 204_2012_984_MOESM1_ESM.docx-3-Upstream_regulator
Caption: Supplementary material 1 (DOCX 1838 kb)
Genes (44): CTNNB1 E2F3 E2F5 FLI1 FOSL1 FOXL2 FOXP3 GLI1 HDAC7 HIC1 HMGA1 HOXA10 HOXA13 LYL1 MBD1 MTA1 MXI1 MYBL1 NANOG NEUROD1 NFIC NFYA NOTCH1 NOTCH2 NOTCH4 NRF1 NRIP1 PKNOX1 POU5F1 PROX1 SIX1 SMAD2 SNAI1 SNAPC2 SNAPC4 SOX2 SOX5 SOX9 SPDEF SRY STAT2 TWIST2 WWTR1 ZNF217
